Paper: PMC7426901
Gene lists read by software from the paper's tables and supplementary files (Rummagene). Names were converted to human gene symbols, whatever the organism studied; row order is not kept.

Column: CTM2-10-e153-s001.docx-0-Competing_Target
Caption: Supporting Information  Click here for additional data file
Genes (40): MELK, TNFAIP3, RAB14, GALNT7, LIMK2, ULK1, FOXC1, SMAD4, CTNNA1, YWHAZ, NRP1, IRS1, EZH2, TOP2A, FMNL2, DNMT3A, ITPKB, ABCC1, NUPR1, HOXB7, SCD, ZEB1, CREB1, PTEN, SIRT1, VEGFC, MYC, PDCD4, YWHAE, USP47, APC2, CPEB2, FZD4, ZEB2, TYMS, SH3GLB1, CDKL1, YAP1, CDK6, PIAS3
